Paper: PMC6021930
Source: Rummagene, which extracts columns of genes from supplementary tables. Genes are given as human symbols even where the study used another organism, and not in the table's order.

Column: epi-10-585.nxml-Table_1-Gene_name_UCSC
Caption: DMPs, which were significantly associated with MoCA scores, with a Sidak-corrected p < 0.05 (**Table 2**)  Differentially methylated loci in peripheral blood mononuclear cells associated with Montreal Cognitive AssessmentHLA-DPA1; HLA-DPB1DRC1PRKAA2; LOC101929935CALCBCDH2RTBDNZNF256SHANK2AK5CASTLY6G5C
Genes (8): ANKRD11, ARL11, BNC1, FBLN7, PIGQ, PLK2, TUFM, ZNF221

Column: epi-10-585.nxml-Table_2-Gene_name_UCSC
Genes (9): AK5, CALCB, CAST, CDH2, DRC1, LY6G5C, RTBDN, SHANK2, ZNF256
